Paper: PMC12506468
Source: Rummagene, which extracts columns of genes from supplementary tables. Genes are given as human symbols even where the study used another organism, and not in the table's order.

Column: main.nxml-Table_1-Antigen
Genes (13): CD8A, CD14, NT5E, PTPRC, CD4, PECAM1, ICAM1, TNFRSF9, CD19, ACKR4, PDPN, MARCO, CCL21
